Paper: PMC8803430
Gene lists read by software from the paper's tables and supplementary files (Rummagene). Names were converted to human gene symbols, whatever the organism studied; row order is not kept.

Column: JO2022-3822773.nxml--Gene
Caption: Rac1 associated GEF 1 (TIAM1), Tetraspanin 8 (TSPAN8), and TYRO3 protein tyrosine kinase (TYRO3) (**Table 2**)  Top 20 genes and their corresponding coefficients in SVM modelSLC9A3-AS1TSPAN8SLAIN1SPARCL1PKIBS100A8AQP1ERAP2TYRO3TIAM1HERC6ZC3HAV1LLOXFABP4PEG10SLC35G1VWFCXCL11DHRS2ADH1C
Genes (19): SLC35G1, ERAP2, FABP4, ADH1C, TYRO3, VWF, LOX, AQP1, HERC6, TIAM1, TSPAN8, S100A8, ZC3HAV1L, SPARCL1, PKIB, CXCL11, DHRS2, SLAIN1, PEG10
